Gene lists read by software from the paper's tables and supplementary files (Rummagene). Names were converted to human gene symbols, whatever the organism studied; row order is not kept.

Genes (7): ADAM10, APP, DLG4, GAPDH, MBP, MLKL, RIPK1
Column: ECAM2021-9920962.nxml--Antibody
Caption: at 37°C for 1 h. The sections were then incubated with the primary antibodies (**Table 1**)  Primary antibodies used in this studyNeuNMBPSynaptophysinPSD95GluR1GAPDHAPPsAPPαADAM10BACE-1RIPK1p-MLKL (Ser345)MLKL

Paper: PMC8407981
